Gene lists read by software from the paper's tables and supplementary files (Rummagene). Names were converted to human gene symbols, whatever the organism studied; row order is not kept.

Genes (18): CDK1, BUB1, H3C3, TPX2, KIF11, NCAPD2, E2F1, ASF1B, H4C15, HROB, MYBL2, CDC6, H3C14, H2AC4, TOP2A, UBE2S, RRM2, ZWINT
Column: mmc1.pdf-0-CDT1; mmc16.pdf-42-CDT1

Genes (6): SHCBP1, DIAPH3, CCNA2, TDRD10, H2BC17, CDCA2
Column: mmc1.pdf-2-INCENP; mmc16.pdf-44-INCENP

Genes (12): KIF11, CDK1, MCM10, BUB1, ASF1B, H2AC4, FOXM1, NCAPD2, CENPA, BIRC5, DLGAP5, KIF20A
Column: mmc1.pdf-5-C17orf53; mmc16.pdf-47-C17orf53

Genes (7): DTL, MRPL12, IQGAP3, ZNF695, H2AC13, H2AC18, ECT2
Column: mmc1.pdf-8-ALYREF; mmc16.pdf-50-ALYREF

Genes (5): MELK, KIF11, KIF4A, CDC25A, CKAP2L
Column: mmc1.pdf-9-NEK2; mmc16.pdf-51-NEK2

Genes (11): ZNF695, CDK1, DEPDC1, CEP55, TTK, CDCA2, CFAP20DC, TICRR, HASPIN, CENPA, DLGAP5
Column: mmc1.pdf-10-GJB3; mmc16.pdf-52-GJB3

Genes (5): TPX2, HMMR, CENPE, MCM10, NCAPG
Column: mmc1.pdf-11-CDCA8; mmc16.pdf-53-CDCA8

Genes (13): CDKN2A, SMARCA4, EGFR, NF1, KRAS, SETD2, MET, STK11, ARID1A, RB1, KEAP1, MGA, RBM10
Column: mmc1.pdf-12-TP53; mmc16.pdf-54-TP53

Genes (5): ENO1, PKM, LDHA, SLC16A1, PGAM1
Column: mmc1.pdf-14-PGK1; mmc16.pdf-56-PGK1

Genes (139): RACGAP1, PRPF19, GTSE1, PLK1, NCAPD2, E2F1, TYMS, GINS2, CDKN3, UHRF1, PGAM5, CENPN, PCLAF, H3C14, ZWINT, ALYREF, RAD51, ZNF695, H2AC14, TOP2A, ARHGAP11A, CDT1, INCENP, PTTG1, PRR11, PIMREG, KIF15, CEP55, KIF2C, CENPF, ASPM, PKMYT1, CDCA5, H3C15, ORC1, GJB3, STIL, PSMD3, H3C2, ACAD8, H3C3, KIF18B, CLSPN, BUB1, DSCC1, CDCA2, MASTL, CFAP20DC, BUB1B, MELK, NCAPH, CDCA3, CCNB2, CKAP2L, H4C8, NDC80, HASPIN, CENPE, EZH2, CDK1, MYBL2, NUSAP1, H4C14, H2AC11, H4C15, FEN1, UBE2T, DLGAP5, SPAG5, KIF23, CDCA8, DTL, FMO5, H2AC16, TDRD10, CDC6, HROB, CCNA2, RANBP1, HMMR, TPX2, CHEK1, DEPDC1B, NCAPG, UBE2S, H2AC4, RAD54L, KIF4A, TEDC2, MRPL12, SHCBP1, H2BC17, ASF1B, ACLY, CENPA, CCNB1, KIF11, UBE2C, CRY2, NEK2, KNSTRN, H2BC13, CDC20, CKS2, IQGAP3, CDC25A, PA2G4, TTK, CDK2, H2AC12, H2BC5, AURKB, ANLN, BIRC5, KIFC1, FOXM1, MCM2, DEPDC1, MKI67, ECT2, RRM2, H2AC19, MAD2L1, MCM4, H2AZ1, H2BC11, TICRR, CDC45, H2AC18, DIAPH3, HJURP, MCM6, H2AC13, CENPO, BRCA1, PPM1G, KIF20A, CENPI, MCM10
Column: mmc3.xlsx-Sheet1-Gene

Genes (130): PPIH, LSM6, EPB42, CKLF, ESPL1, POLE2, LMNB1, VRK1, CDK1, AURKB, CDCA3, ASF1B, MCM2, ADAMTS13, TYMS, CDKN3, NUP37, PCNA, TAL1, PPBP, FEN1, MICB, GATA1, LYL1, CDCA8, RHCE, LIG1, BPGM, RRM2, TACC3, CCNA2, CKS2, CDCA4, GTPBP2, CDC45, ARID3A, CCNB2, BIRC5, KLF1, MCM4, MKI67, HMGB2, ALAS2, HJURP, PF4, NCAPG2, TRMT5, ORC6, PLEK, RHAG, SRSF2, TFDP1, GYPA, GTSE1, OIP5, CDT1, NFE2, RHD, PTTG1, MIS18A, KEL, KIF20A, DDX39A, RACGAP1, AHSP, ZWINT, SMC4, TRIM58, TOP2A, TCF3, SNRPD1, NUP210, MELK, RFWD3, RPIA, TRIM10, NUDT1, SHCBP1, KLF15, AURKA, GINS2, KIF22, RAD51AP1, CKS1B, MCM3, RPA3, TPX2, CHAF1A, DTL, MCM5, TROAP, NCAPD3, GINS1, FBXO7, UBE2C, KIF2C, PCLAF, LBR, HMGN2, CENPU, PGD, APOBEC3B, CENPA, TSPO2, SNRPB, RPP30, TIMELESS, H3-3A, NSD2, FOXM1, PSMD9, CCNB1, FECH, CDC20, DNAJC9, GYPB, KIF4A, SNF8, RFC4, MCM6, BUB1B, MCM7, HMBS, SPTA1, NCAPD2, NUSAP1, MAD2L1, FBXO5, RFC3, PRC1
Column: mmc4.xlsx-Sheet1-Genes_of_proliferation_index_Related_to_Figure_2

Genes (74): LYL1, RPIA, FBXO5, RPP30, BPGM, PPBP, MCM3, HMGB2, SMC4, TFDP1, DDX39A, PCNA, TACC3, KIF22, FECH, RHCE, ALAS2, SNRPD1, TAL1, HMBS, TIMELESS, PPIH, POLE2, DNAJC9, TRMT5, TRIM58, H3-3A, MICB, GTPBP2, MIS18A, RFC3, GINS1, LSM6, ORC6, NUDT1, NFE2, PSMD9, KLF15, RFWD3, CKLF, PLEK, KEL, SNF8, CKS1B, RFC4, ESPL1, PF4, PGD, APOBEC3B, CENPU, CDCA4, MCM5, PRC1, OIP5, MCM7, NCAPD3, LMNB1, NUP210, RAD51AP1, TCF3, VRK1, SNRPB, RPA3, AURKA, NUP37, NSD2, CHAF1A, ADAMTS13, LIG1, HMGN2, ARID3A, LBR, FBXO7, NCAPG2
Column: mmc4.xlsx-Sheet1-Unnamed_2

Genes (403): H2BC9, YEATS2, KRT16, AURKA, ANXA1, ARHGEF39, MYBL2, MAD2L1, GJB6, CCNE2, GMPS, CDH3, CENPM, MICALL1, RAD51, RNASEH2A, THOC3, CENPH, ALDOA, MND1, CHRNA5, INCENP, KIF4A, SLC2A1, ANLN, CENPW, EXO1, PLK4, ZNF185, PRC1, GPI, PAICS, TPI1, HOXD11, OVOL1, STRAP, H2BC13, DHCR7, PAX6, CDCA2, IGF2BP3, PLP2, H3C4, H2AX, TESMIN, PKMYT1, H2AC12, H1-5, GINS4, ADM, HROB, PGAM5, ELOVL6, ZWINT, CKAP2L, BUB1B, CENPE, LMNB1, UCK2, RAN, GMNN, NCAPG2, CENPU, LYPD6B, GPR87, TPX2, MCM6, CCDC85C, H2AC7, LMNB2, CCNA2, NME1, DSCC1, ASPM, KPNA2, ARTN, TTLL12, NDC80, CENPF, EIF4EBP1, POC1A, RRM1, TSKU, CDC6, PTTG1, CTPS1, H4C3, MRPL47, UHRF1, CKS2, TOMM40, LRRC1, NPM3, CDCA3, TONSL, CDKN3, KIFC1, SOWAHC, POLE2, EPOP, H3C14, E2F1, SOX15, PITX1, CDC45, XXYLT1, H4C8, ORC6, KRT13, H3C2, BRIP1, H2AC8, BUB1, H2BC14, EZH2, H2AC16, OIP5, CDT1, STC2, RRM2, PCNA, STIL, OTX1, PSMD2, RPL39L, ARHGAP11A, CDC20, IL1RN, XRCC3, PSAT1, SPC25, NUDT1, SLC7A5, ESPL1, RFC4, FAM162A, NUF2, NSDHL, CKS1B, CDCA5, IGF2BP2, FGF12, PARPBP, RUMY2, AK4, ECT2, MCM4, B3GNT5, WDR62, RAD51AP1, KIF18A, GJB5, NAMPT, CDCA4, CENPI, HRAS, PIGX, MCM3, MTHFD2, E2F2, DYNLT2B, SLC39A14, HIF1A, SPAG5, FBXO45, CCT5, PSRC1, JUP, AURKB, CDK1, GTSE1, CCDC86, TFRC, COL7A1, H2BC3, PPIF, PIF1, KIF20A, HMGA1, TICRR, YBX3, SMC4, KRT6B, HSPD1, NCBP2, UBE2S, FANCI, NETO2, DSP, CDCP1, AUNIP, H2AC11, TFAP2A, KNL1, MAPK6, CDCA8, E2F8, H3C10, SACK1G, MRPL13, APOL1, H4C11, TMEM132A, RANBP1, MELK, LRRC8A, KRT6C, EME1, ETFB, DEPDC1B, KIF15, MRPL12, BRI3BP, XCL1, B4GALT4, H2AC15, NECTIN1, SLC6A8, TEDC2, PKP2, TRAIP, DEPDC1, DIAPH3, ORC1, GAL, CHAF1A, UNG, EIF4G1, S100A8, MYC, PSMD3, XRCC2, H2AC13, H3C3, HASPIN, ULBP2, CHAC2, ADGRF4, H2BC12, FBXO5, MCM2, KRT6A, KIAA1549L, KRT5, IPPK, S100A9, TMPRSS11E, FOSL2, TUBA1C, DSC2, UBE2C, PGD, CCNB2, DLGAP5, PEDS1, FJX1, FOXM1, CDC25C, H3C8, NCAPD2, ASF1B, HOXD10, CLSPN, ADAMTSL5, H2AC19, KIF23, TOP2A, H2BC15, BRCA1, MKI67, PCLAF, FANCE, BIRC5, IL20RB, CDK5R1, CCNB1, LYPD3, CCNE1, SACK1B, MMP12, PBK, GNA15, CIP2A, FSCN1, H4C14, H2BC18, SAPCD2, H2BC26, FANCA, H3C7, H4C15, DSG3, NCAPH, TYMS, STMN1, CENPA, CDC25A, CHEK1, ECE2, LRP8, DTL, NEK2, JAG1, BMAL2, UCN2, MTFR2, H2BC5, HJURP, MELTF, YBX1, RACGAP1, HMMR, DUSP14, ZNF695, H3C13, POLQ, CFAP20DC, TACC3, H2AC17, ESCO2, GINS3, SNRPF, PERP, H2AC18, SIAH2, H4C12, H2AC21, TALDO1, SACK1D, KIF11, MIF, CYCS, H2AC14, ACTL6A, KNSTRN, NCAPG, FKBP4, SKA1, PTDSS1, ASAP2, H2AZ1, FGFBP1, PGAM1, SKA3, ZNF367, SMC2, S100A3, TARS1, SERPINB5, KIF2C, TK1, TRIM16, KIF14, RGS20, DNAJB11, NUSAP1, LDHA, ALG3, PLK1, UQCRH, SGO1, KIF18B, H2BC11, FEN1, PIMREG, GGH, GINS1, DUSP9, PFKP, TRIP13, H3C15, SELENOI, ATP1B3, GJB2, PFN2, H4C4, ACOT7, CENPN, MCM10, SHCBP1, RND3, CSE1L, ERCC6L, RAD54L, IQGAP3, RMI2, UBE2T, H2AC4, GAPDH, KRT19, SLC16A1, PGK1, TTK, ZIC2, GJB3, SPC24, GINS2, IGF2BP1, ABCA12, PRR11, H2BC17, CEP55, FOSL1
Column: mmc6.xlsx-Sheet1-Pretreatment_differentially_expressed_genes_between_tumors_classified_as_High_PI_group_n_18_and_Low_PI_group_n_14_based_on_the_140-gene_set_Related_to_Figure_3

Genes (417): SHROOM4, LRRC36, ADGRV1, BHMT2, ZNF493, HLA-DMA, LGALS4, SFTPA1, SLC22A31, GFRA3, ANKAR, KLHDC1, PDE4C, C8orf34, C9orf152, STARD9, C1orf116, BBS9, ZBTB20, ERBB4, RAB17, ABCA3, TMC5, RGL3, FRZB, CHN2, PKNOX2, CBX7, CACNA1D, GLB1L3, ELFN2, CTF1, SULT1C4, PRICKLE4, FAXDC2, LDLRAD2, FYB2, STEAP4, MS4A2, TMEM243, SGSM1, ZDHHC15, CFAP410, EXD3, C4BPA, VEPH1, CFAP95, VWA2, PARD3B, GALNT17, DOK4, ZNF763, SCARA5, RYR2, DMBT1, ACHE, CHRDL1, RHOU, RASGRF1, MICAL2, CA13, TLE2, SFTPA2, CACNB1, TMEM178A, PYROXD2, COL21A1, HPN, KCNK15, DNM3, SORBS2, ZNF441, EDA2R, AMY1B, SFTA2, GPD1L, SCN1A, WDR17, SOBP, LRRK2, DMRTC1B, AMY2B, SEC14L6, MYOCD, AMY1C, AMY1A, TMPRSS2, ITGA10, INPP5J, DES, RNASE1, SLC34A2, TBX4, ORM2, AXIN2, ENC1, GKAP1, CFAP91, ZNF682, PCDHA12, TDRD10, TNXB, KIF12, MAMDC2, CRTAC1, CACNA1F, TCEA3, ZNF708, SLC44A4, SFTPB, PLA2G1B, SLC26A9, MEGF6, CDO1, STK32A, SORCS2, RNF148, FBN3, ACSL5, ARHGAP6, PGC, DRC8, LZTS3, RGN, ITGA9, ACOXL, FMO5, SLAIN1, ADGRF5, ZNF34, KHDRBS2, SCGB3A1, CYP4B1, ZNF665, HOXD1, FXYD1, ZNF662, SLC15A2, CLDN18, MMP24, CABLES1, MESP1, SUSD2, NAPSA, ABCC6, CABP4, ABCA8, AMY2A, SCNN1B, GNA14, TNFSF15, TSPYL2, C16orf89, KCNK5, CX3CR1, C4B, CEACAM6, ROR1, RGS7BP, EPDR1, KCNQ3, LGR6, LY86, HLA-DPB1, CATSPERT, CPM, TCF21, HNF1B, GJB1, CRYM, NKD1, NR3C2, BCL2L15, CFTR, ANKDD1B, ATP13A4, ABCA9, AGR3, PNPLA7, ZNF571, ZNF415, ATP1A2, RHOBTB2, ABCC8, GRIN2A, NKX2-1, SIAE, ACAD8, TMEM125, MYO15A, SH3BP5, TAPT1, DNAJB13, CRACR2B, SHE, LPL, DAPK2, SFTPD, SAMD11, ZNF573, CD1E, CGNL1, ESYT3, LMO3, SYT15, GAB2, ATP8A1, CDH23, ALDH1A2, EPOR, ICAM4, FFAR4, FAM228B, KLHL32, CIROZ, OR52H1, IRX1, SPATA6, ADGRD1, CCDC159, SCGB3A2, ZNF844, ACSM3, MYEF2, KCNJ5, NAALAD2, ENPP3, CTSH, SLC49A3, ZNF483, SPATA6L, HLA-DQB2, ATOH8, CAPN3, TMEM100, SLC4A4, SLC18A2, CDKL2, PDE6B, SFTPC, CD1C, LEMD1, PGM5, DSCAML1, HABP2, PDGFD, CACNA2D2, ACADL, ZNF582, CYP4V2, SNX30, MYBPHL, OCLN, CXCL17, TMEM220, SELP, PRDM16, PER3, NYAP2, ZMAT1, SCN7A, SPINK1, FAM184A, ACSS3, RALGAPA2, PALM3, ZNF385B, SULT1C2, TMOD1, SNED1, DTX4, FPGT-TNNI3K, GANC, CPAMD8, PCDH20, ZNF442, XKRX, CHIA, YPEL1, GATA6, C4A, PHYHD1, CFAP221, ZNF737, CLIC6, ORM1, SCUBE2, ACOX2, CELF2, AMT, RMDN2, C7, PRR15L, ZNF90, CCNJL, SPTLC3, ARHGEF38, LTC4S, PIGR, ZNF132, TOX3, SCN4B, ICAM5, OGN, CAPN8, CCDC68, NDNF, ARHGAP20, KLF2, PLA2G10, ZNF540, SLC4A5, F11, FAM161B, DISP1, GPD1, SNX25, CEP112, PEBP4, PGR, ZNF486, VSIG2, GSTM5, CD302, ZNF19, TDRP, FRY, SGCA, ANKFN1, AQP7, HPGDS, CLCNKA, CES3, HMGCLL1, ST3GAL5, SLC16A11, FAM149A, SCTR, PREX2, ZNF454, TBC1D24, HSD17B6, IGSF22, COL4A4, COL4A3, ADRB2, ROS1, TMEM163, FOLR1, KANSL1L, CA3, RSPO2, ZBTB18, GRK3, ZNF429, THBS4, ZNF583, ADAMTS3, ABCA6, GPCPD1, ADAMTS8, SLC46A2, RNPC3, BMF, LRP2, RNF133, PRKN, C1QTNF7, SLC60A1, IL33R, CCL14, LONRF3, BMP5, TMEM63A, F10, ZNF471, RAP1GAP, MLPH, LRRN4, IYD, FCER1A, ADH1B, C5, CAPN9, TPSG1, CFI, GDF10, ARHGAP44, CTSE, PLEKHA6, TEKT5, TSPOAP1, SELENBP1, N4BP2L1, SULT1A2, PRDM5, PCDH9, TRABD2B, CPNE4, C16orf86, GGTLC1, RNF180, ZNF177, AQP4, REPS2, NOSTRIN, TMEM130, MACROD2, FOXA2, BTBD9, PLEKHH2, CLDN2, SLC22A3, CAB39L, CCDC7, MS4A15, TNNC1
Column: mmc6.xlsx-Sheet1-Unnamed_3

Genes (103): EAF2, SHISA8, ABCD2, VPREB3, M1AP, HVCN1, RGS9, SSTR2, CPNE5, MS4A1, TAS1R3, BCL2L11, BTK, TLR9, NCR1, ITGAD, FCRLA, FCRL5, EBF1, FBXW7, COL9A3, CEACAM21, H1-3, KLK1, PLCG2, CCDC69, OR2AG2, PAX5, ATP2A3, RELN, NRIP2, KBTBD8, FCER2, CD22, UTS2R, ZNF215, XCR1, CLEC17A, DCSTAMP, TNFRSF17, VAMP1, CD19, LY9, MZB1, FCRLB, CRHBP, DPEP1, P2RX1, RAB30, FCRL2, IRAG2, TLR10, COCH, ESR2, PIF1, DPF3, NXPE3, PKHD1L1, CEP128, FBXL22, VNN2, KCNA2, WNT10B, HLA-DOB, ADA, KLHL6, H4C6, C16orf86, CD79B, BLNK, DENND5B, CPXM1, IQSEC3, YPEL4, STAP1, ADORA2A, RALGPS2, TXLNB, CCR10, TNFRSF13C, MEF2B, CD79A, ADGRG5, TMEM156, POU2AF1, IGDCC4, TSHR, AKAP19, ITPRIPL1, BHLHA15, GPR15, GABRR2, EGFLAM, FCRL1, STARD5, NUGGC, ISL2, BLK, POU2F2, PNOC, LAX1, PTGDR, GPR55
Column: mmc8.xlsx-Sheet1-Unnamed_1

Genes (440): COL17A1, VWA1, CNFN, PROM2, IRF6, PRSS8, TUFT1, LGALS3BP, CDH3, MAP2, SLC20A2, CLDN4, SLC6A14, MYO10, SEZ6L2, ATP1A1, SERPINB1, NTN4, ADGRG1, ALKAL1, SERINC2, TOX3, PTPRK, CH25H, VSTM2L, BICDL2, LLGL2, PON2, OCIAD2, DSG2, ELFN2, CUEDC1, NEBL, ARHGEF37, CDH1, DHCR24, DPY19L1, PLEKHG6, ENTPD3, SRI, ABCD3, ESRP2, TFAP2C, B3GNT3, ENO1, DDAH1, CRB3, PKP3, PTPN3, RASEF, USP43, ELF3, TMEM45B, GALNT18, IFI27, GAREM1, EHF, EPHA2, TRAF4, SDC4, RAB25, MARVELD2, NECTIN1, MAGI3, SH2D4A, GRAMD2A, CXCL17, SLC22A23, ERBB2, ABHD11, RASSF7, MAPK8IP1, TMC4, STAC, TTC39A, BAIAP2L1, KITLG, LRATD2, EVPL, IFIT3, CEP170B, SEMA4B, FOXA2, ST14, GPC4, CLDN7, RHOD, MUC1, C11orf52, TLCD1, CLDN12, CXADR, MLF1, TSPAN1, ANXA3, FRK, LAMB3, TMEM92, ICAM5, TACSTD2, TNFRSF12A, MATCAP2, CELSR1, PACSIN3, VSIG2, PTK7, QSOX1, ELMO3, ESRP1, USP54, CLDN1, LAPTM4B, EPS8L1, ITGA3, PITPNM3, EEF1A2, CCNJL, CDCP1, GSDMC, ASPH, PLEKHS1, DUSP6, ENC1, ERRFI1, SAMD12, TXNDC17, LY6E, PDZK1IP1, RNF128, EGFR, IL17RE, EMP2, FAAH, CHMP4C, CD151, ADORA2B, REPS2, NHSL3, TMPRSS13, PLPP2, PPL, KRT8, RIPK4, ARHGEF16, MYH14, TMEM125, PTPRF, EPB41L4B, ADAM15, VWA2, NAALADL2, TEF, DTX4, POR, ARSD, CEACAM5, GPRC5A, PLS1, FXYD3, STARD10, BOK, PERP, KRTCAP3, CEACAM6, SULT2B1, RANBP17, IGSF9, TDRP, MST1R, SLC52A3, YAP1, STEAP4, PEX11A, FOXQ1, DHCR7, F2RL1, EDN1, TMEM184A, P2RY2, PON3, HSPB1, SLC29A2, FLRT3, MYO5C, IGSF3, FUT2, C6orf132, SDR16C5, CYB561, PTK2, HS6ST2, MALL, MPP7, CEACAM19, AQP3, F11R, STAP2, DNAJB13, ETV4, TLE2, HNF4G, AGR3, ARFGEF3, SHANK2, S100A10, KDF1, GLB1L2, SHROOM3, LMO7, LAMC2, MMP7, OSMR, LACTB2, PRG4, OVOL2, LSR, S100A6, AP1M2, P3H2, SH3RF1, EPDR1, MAL2, TSPAN13, XKRX, B4GALNT3, PRR15L, B3GNT5, GLB1L3, CD55, BTG3, KRT19, ROS1, GALE, FNBP1L, CLBA1, C1orf210, PLXNA2, CMTM8, CEACAM1, EPHB4, KCNS3, ERBB3, EPN3, XDH, LRG1, SH2D3A, TGFB2, CDR2L, SCNN1A, PARD6B, CDC50B, KRT18, TCEA3, TM4SF1, NR2F6, MANEAL, PCDH1, ARSL, SGMS2, PHLDA2, CMPK2, IMPA2, CHRNB1, ETS2, SRCIN1, PLEKHG4B, TMEM63B, C3orf52, TMEM54, SHB, ITGA2, KCNK5, CST6, MMP15, THNSL2, CAPN5, EXPH5, CATSPERT, TSPAN15, LRRC75B, RNASE1, MAP7, GOLT1A, RAB38, PATJ, HOXD1, TFPI2, MAP3K13, TMC5, LEMD1, S100A16, INAVA, ANGPTL4, CDS1, SHROOM2, RSAD2, JPH1, LAD1, PLEKHG4, ARHGAP32, OCLN, CLDN3, CMTM4, RHBDL2, MAGIX, SMAGP, SPINT1, JUP, DLG5, LGR4, SEMA3B, WWC1, ARHGEF19, PTK6, PPP1R13B, AGRN, ST6GALNAC1, DOK4, CIART, KRT7, FOXA1, ANK3, WNT7B, PVR, CKB, SACK1A, GTF2IRD1, LNX1, IFIT1, MPZL2, S100A14, GALNT3, SBK1, LRRC8E, SACK1H, ADGRG6, CAMSAP3, DDR1, ITGB6, ADAMTSL2, ALS2CL, MMP24, SPDEF, RNF43, ATP9A, C2CD4A, NIBAN2, PROSER2, SPTBN2, MYO6, RBBP8NL, CDC42EP4, TSPAN3, BCL2L15, CNKSR1, MPZL3, EDN2, C1orf116, MDK, EVA1A, MX1, ABCC6, ILDR1, BSPRY, HSD11B2, RHPN1, IFI6, ZDHHC9, PRRG4, CORO2A, SPINT2, IFI44L, CDK18, SOWAHB, PLCH1, C19orf33, RAB11FIP1, GRHL2, LNX2, PRSS22, LRRC1, SYDE2, KLF5, KRT80, NECTIN4, ALCAM, DUSP8, MBOAT2, GRB7, SLC60A1, MAB21L4, PTPRU, ZNRF3, ID1, ADGRF1, EPB41L5, NET1, WFDC2, SCEL, TSPAN6, GRHL1, PPP1R13L, HOPX, NAV2, LIPH, FUT3, KRT15, MROH6, PTGES, PLEKHA7, KCNQ3, MRPL14, SUSD4, SACK1E, INHBB, MET, SFN, MACC1, PLXNB3, MUC21, BZW2, ITGB4, CCND1, DLG3, EFNA1, DCBLD2, FERMT1, ABCC3, EPHA1, ATP13A4, H1-0, FHIP1A, TRIM2, EPCAM, ISG15, DYNLL2, CAV2, PCDH20, THEM6, EPS8L2
Column: mmc8.xlsx-Sheet1-Unnamed_5

Genes (7): CXCL13, CCL21, CCL19, CCR7, CXCR5, SELL, LAMP3
Column: mmc10.xlsx-Sheet1-Tertiary_lymphoid_structure_gene_sets_Related_to_Figure_4

Genes (9): RBP5, CD1D, EIF1AY, CD79B, PTGDS, SKAP1, CETP, CCR6, LAT
Column: mmc10.xlsx-Sheet1-Unnamed_2

Genes (742): VEGFD, CTSK, RGL1, CCL3, ZNF331, SOD3, TXNDC15, C4BPA, CCN1, SERPINE1, SMTNL2, GPNMB, TNFSF12-TNFSF13, DAPK1, MAP1LC3C, GATA6, SFTPB, CHRDL1, WNT10B, VAT1, GALNT17, TMEM266, SLC22A3, ALKAL2, CTSS, SULT1C4, CA3, TMEM119, CD34, HGF, NAALAD2, FGF7, FMOD, TNNC1, C2, HS3ST2, TIPE3, PTCHD4, SUSD2, TVP23A, TCEAL3, MYOCD, IGF1, PODN, ADTRP, CDO1, SMAD9, GSDME, PRKN, BDH2, GLDN, PDE5A, PRRG3, PEBP4, MAFB, OR2AG2, ITM2A, ZEB2, ALDH1A2, SLC46A3, ABCA9, TYROBP, GATM, SH3BP5, ID4, LIMS2, MSRB3, AQP4, FREM1, SGCE, RNASE6, TSC22D3, RBP4, HLA-DMA, SLC29A3, SLC1A3, ASAH1, ADAMTS8, FBP1, PDK4, PLAC9, CD163L1, PTGDS, SDC3, THEMIS2, TMEM140, MRC1, CD8A, IQSEC3, SGK3, GPD1, P2RX1, CITED2, FCRL6, UTS2R, SIGLEC9, HSPA12B, CCDC80, APH1B, TP53INP1, NDN, DUSP15, FGL2, ATP1A2, PRDM5, AOAH, FAM162B, SIGLEC8, TXLNB, GADD45B, MS4A7, PKHD1L1, NPAS3, C3AR1, ERBB4, CFD, CYP7B1, RGS1, PIK3R1, CADM3, ITGBL1, MT1M, GPIHBP1, LDB2, RHOJ, CXCR4, RNASE4, DES, BOC, DPF3, SETDB2, EMID1, ANGPTL1, SPON1, KCND3, HAVCR2, TDRD10, SCN4B, TCN2, COL4A4, ZMAT3, KLF2, XCR1, SCARA5, MARCO, C1QB, MMP2, CTSG, COL14A1, PIEZO2, PDE2A, RAI2, CHRD, ITGA8, CREB3L2, ACVRL1, CILP, ARHGAP22, MAP3K8, CABLES1, KCNE4, CHRDL2, ANKDD1A, AIF1, ARHGAP6, SLC47A1, NEXN, JCHAIN, HSPB6, RARRES1, PDLIM3, FXYD1, MPEG1, ZFPM2, CPM, IL33, SGCA, KCNN3, FIBIN, ABCA8, SRPX, FXYD6, PTH1R, CSGALNACT2, SORCS2, FCGRT, CRTAC1, FHL5, CCL4, LDB3, GLRX, P4HA3, GAS7, GEM, FAM107A, HIGD1B, AOX1, RELN, CRISPLD2, VSIG4, CD209, CLEC12A, SPON2, FLRT2, PLEKHH2, FZD4, PARVB, F11, HIF3A, PTX3, EVI2A, DCLK1, HLA-DMB, ITM2C, SCAMP5, UNC5C, EDA2R, DOK5, ZFP36L2, TEK, C11orf96, NCAM2, MMRN1, OLFML3, FKBP5, BNC2, TMEM130, LURAP1, SVEP1, GFRA2, ADAMTS15, TCF21, ADORA3, ARMCX1, ST6GALNAC4, ITIH3, SESN1, CAVIN2, MITF, SEC11C, TAMALIN, C1QTNF7, CASP10, ADH1A, LILRB5, ADH1B, VENTX, CTSO, ACAA2, FOSB, NRIP2, SMOC2, AR, CACNA1C, A1BG, ZFP36, GJA4, OLFML1, AGER, CYTL1, PTGIS, SULT1C2, STARD9, PTPRB, YPEL4, VSTM4, FBLN5, MFAP4, SCN1B, SLAMF8, KCNJ5, ALDH2, F13A1, PGR, EPB41L3, TNS1, ZBTB16, JUN, OSR1, LTC4S, FKBP7, SORBS2, SFTPA2, LRRN2, FABP3, DLG2, DCSTAMP, RGN, WT1, CD36, LY86, A2M, LSAMP, RGS2, C11orf21, ANGPT1, CYTIP, PIP5K1B, MDM2, IL10, ACSS3, ART4, VWCE, PGM5, CDH23, KCNAB1, FCGR2B, SLIT2, LRRK2, CASS4, RARRES2, MMP19, PKDCC, KLRB1, PRG4, SCUBE1, KLRG1, ADPRH, PLA1A, DPEP1, KLHL4, LPL, PDE4C, RNF122, CCNG1, NFASC, C1QC, CREBL2, NR4A3, ANKRD53, GASK1B, SHE, FAIM2, PLA2G2A, SH3BGRL, MEOX2, TNFSF12, NAALADL1, IFFO1, PGC, CPEB1, LOXL3, LRMDA, C1QA, ATP1B2, GZMA, PER1, SSPN, DPYSL2, ADAM33, MT2A, BMF, ATOH8, SLC40A1, IQGAP2, DPT, CRACD, ABCC9, TM6SF1, CD68, KLRC4, CHRNA1, FHL1, TMEM150B, PEG3, MAMDC2, RCSD1, DACT3, TREM2, HSPB7, CTSH, IL33R, JAML, JAM2, CDKN1A, TCEAL7, HPGDS, HERPUD1, MAN1C1, CFI, SH3TC1, SAMSN1, DAAM2, PKNOX2, GREB1, CIROZ, ABCA10, RHOU, ACKR1, MYRIP, NLRP3, MOXD1, ANK2, CSF1R, HEATR9, TSPAN4, ACTG2, ERN1, LIN7A, ADA2, APOC1, HLA-DOA, PROS1, BICC1, COPZ2, VNN1, ALOX5, CCN5, CMKLR1, RSPO3, DEPP1, BIRC7, KCNA5, BMERB1, KCNMA1, CLEC10A, EMILIN2, IGDCC4, TNS2, ARHGAP28, CPVL, NNMT, COL6A6, GPR34, CD248, ACOXL, NAP1L3, DUSP1, GYPC, GPR183, PSAP, ACSM5, MRAS, ITGA10, SFTPC, FAM180A, TMEM47, COX7A1, EIF4EBP3, PDE1A, HOXA5, COLEC12, FRZB, PDGFD, CNRIP1, INMT, AKAP12, C4B, FLT3, SPARCL1, MT1A, JAM3, TNFSF8, SIRPB1, ZNF385D, PDE6G, CELF2, PRUNE2, HCST, NOSTRIN, KCNT2, ZMYND15, SELENOP, FMO1, BHLHE22, KLF9, CST3, F10, FBLN2, RAB30, C7, SCGB3A2, SCUBE2, RGCC, DUSP2, CLEC3B, CD69, CPXM1, GNGT2, ESR2, GAS1, SIRPB2, SMAP2, IL34, RHOBTB1, TMT1A, ADAMTS4, ATP8B4, VGLL3, MS4A6A, MSR1, NLRC4, PTGER2, TNFSF13, C16orf86, CD84, EGR2, ADGRD1, RUNX1T1, HOXA7, C4A, LSP1, ITGAM, FAR2, MRGPRF, SLC25A27, HTRA4, SUSD5, CRYL1, HAAO, APOD, HLA-DRA, SORBS1, GRIA1, ADCYAP1, TBX5, LY96, PDE3A, HLA-DOB, ZNF385B, RNASE1, GSTM5, LMOD1, PLPPR4, ACP5, SYT15, PRELP, LRRC17, RAB20, RASGRF1, MEDAG, ITGA7, LHFPL6, CACNA2D2, METTL24, TBCEL, TMEM255A, AMPD1, CLIC5, LY9, C16orf89, RYR2, HLA-DRB1, CLIP3, PEAR1, CLDN18, GPX3, PDE4B, TBXAS1, PLA2G5, FRMD4A, APOE, CORO2B, CYP1B1, DNAJC5B, CD302, RCAN2, LIPA, BHLHE41, LAMA2, TSC22D1, GDF10, CILP2, C5AR1, KLF15, ZBED3, PDE1C, DDO, C1orf162, LYZ, ABCA6, EMILIN1, SERPING1, ECM2, SDS, TENM1, SLCO2B1, CLEC11A, FGF2, CDH5, PIK3CG, HTR2B, CYP27A1, CCL23, CNN1, SLA, HAS1, GASK1A, NR4A1, C3, ARRB2, CHN2, SLC46A2, PRDM1, CCN2, HLA-DPB1, DAB2, SFRP2, OSCAR, MMP23B, ATP8A1, HSPA12A, CYRIA, PLA2G1B, ITIH5, ITGAD, C5, CACNB2, CGNL1, CYBRD1, KLRK1, HTRA1, SFRP4, MS4A4A, FOLR2, CKMT2, BHMT2, GPR171, CCDC102B, CD4, NEGR1, HEXB, PIK3R5, SLIT3, IHO1, SPAG4, KCTD12, HLA-DPA1, PLA2G4C, CCL14, CLDN11, PLXNA4, C5AR2, BEX4, SNX2, DOK6, MERTK, IGSF21, C1QTNF1, CD163, CHIT1, M1AP, MEI1, LRRC4B, FABP4, RBP5, EGR1, BMP6, CSRNP1, SLC7A7, RTL5, ROR1, ITGA9, PDGFRL, TNFRSF17, CD33, TMEM86A, MACROD2, SAMD11, ZNF540, MAN1A1, PDZRN3, ASPA, TMEM273, APOBEC3H, SSC5D, FMO2, EFCC1, CPQ, ABI3BP, CD300LF, ELN, TMEM91, TMEM100, TSPAN32, FUCA1, ADAMTS1, FILIP1, RASA4, RSPO4, FAT4, CXCR6, CPED1, PLSCR4, ZNF215, SLC19A2, FNIP2, HNMT, KLHL6, OXER1, MATK, SLC37A2, LYVE1, TNXB, MGP, BCL2L11, GIMAP1, FCHO2, HSPB2, TMEM220, FBXW7, CD300C, ATP6V0D2, SFRP1, HSD17B14, LONRF3, FKBP11, SPRY1, PLXDC2, FBLN1, SYNPO2, LGMN, STARD8, HPSE2, PALM, SCN7A, CLDN5, SIGLEC1, MS4A15, SFTPA1, FAM13C, C6, DLC1, COL16A1, NTRK3, RENBP, FOS, GPM6A, CETP, PREX2, OGN, PMP22, PAPLN, IL6ST, LRRC25, IL5RA, EDNRB, CD14, SFTPD, KANK3, SRGN, DPEP2
Column: mmc11.xlsx-Sheet1-Pre_n_10_to_post_n_14_differences_in_gene_expression_of_combination_arm_therapy_Arm2_tumors_that_achieved_MPR_Related_to_Figure_4

Paper: PMC10982989 (part 1 of 2)
